Paper: PMC9556799
Gene lists read by software from the paper's tables and supplementary files (Rummagene). Names were converted to human gene symbols, whatever the organism studied; row order is not kept.

Column: mmc7.xlsx-Sheet1-Unnamed_1
Caption: pattern and the effect size. We identified 958 genes from the CRISPR screen data (**Table S6**)  Table S6. Biological regulatory genes, related to Figure 2
Genes (952): A1BG AASDHPPT ABCA6 ABCC11 ABHD12 ACBD5 ACE2 ACP5 ACSL4 ACTR2 ACTR3 ACTR6 ACVR1B ACVRL1 ADAM30 ADAT2 ADD3 ADGRV1 ADH1C ADM5 AHCTF1 AHCYL1 AICDA AIFM3 AK6 AKAP1 AKNAD1 AKR1C2 ALDH3B1 ALDH4A1 ALG5 ALG6 AMBRA1 AMY1B AMZ1 ANAPC16 ANKMY2 AOC3 AP2M1 AP5M1 APEX2 ARAF ARC ARF5 ARHGAP27 ARHGDIG ARID1A ARNT2 ARPC2 ARPC3 ARPC4 ARPC4-TTLL3 ASB7 ASCC3 ASF1A ASXL1 ATAD2 ATAD3C ATG9B ATL1 ATOX1 ATP2C1 ATP6AP1 ATP6AP2 ATP6V0B ATP6V0C ATP6V0D1 ATP6V1A ATP6V1B2 ATP6V1C1 ATP6V1E1 ATP6V1G1 ATP6V1H ATP8B1 ATRX ATXN7L3 AXIN1 B3GALT6 B3GAT3 B3GNT5 B4GALT5 B4GALT7 BAP1 BAZ1B BBS2 BCAS2 BCOR BCORL1 BCS1L BECN1 BEND6 BEND7 BOP1 BPTF BRAT1 BRD1 BRI3 BRIP1 BTBD8 C11orf96 C2CD5 C5orf63 CAB39 CAMLG CAPN3 CAPN7 CAPSL CARD10 CARM1 CCDC22 CCDC6 CCDC71L CCDC77 CCDC88A CCDC93 CCHCR1 CCL15 CCL17 CCL27 CCNB1 CCNL1 CCZ1 CCZ1B CD244 CD8B CDC16 CDC42SE2 CDC50A CDH15 CDIPT CDKN2AIP CDKN2C CDX2 CEACAM19 CELA1 CEND1 CENPW CEP104 CEP350 CES1 CHD6 CHD8 CHMP1B CHMP5 CHST4 CHST8 CHTF8 CIMAP1A CIMIP2B CLDN14 CLEC4A CLRN1 CLTC CMTR1 CNBP CNGA3 CNOT1 CNOT4 CNOT6L CNOT8 COASY COG2 COG3 COG4 COG7 COG8 COL5A2 COLEC10 COMMD10 COMMD2 COMMD3 COMMD3-BMI1 COMMD4 COMMD5 COMMD7 COMMD8 COPE COPS3 COTL1 COX16 COX17 COX6A1 COX7A2L CPO CPSF1 CPSF4 CREB3L4 CREBBP CRNN CSAG1 CSK CSNK2B CTBP1 CTBP2 CTPS1 CTSL CTTN CUBN CUL4A CXADR CYB561D2 CYB5R4 CYS1 CYYR1 DAND5 DAO DARS2 DAZAP2 DCK DCPS DCUN1D5 DDX1 DDX17 DDX28 DDX42 DEGS1 DEK DET1 DGKA DHCR7 DHODH DHX29 DHX35 DHX36 DHX38 DIAPH2 DIS3L2 DLX6 DMRTA2 DNAAF10 DNAJB11 DNAJC3 DNAJC5 DNM2 DOHH DOLK DOT1L DPCD DPF2 DPH5 DPM1 DPM3 DPP4 DRAM1 DRG1 DSCC1 DSTYK DTD1 DTX1 DTX4 DTYMK DYNC1LI1 DYNC1LI2 DYNLL1 DYRK1A EARS2 ECHDC1 EDDM3A EEF1D EEFSEC EFCAB9 EFR3A EGF EGLN1 EGR1 EHBP1 EIF1AX EIF2AK4 EIF3D EIF4A3 EIF4E2 ELL ELOA EMSY ENO1 EP300 EPC2 EPHX3 ERGIC2 ERMP1 EWSR1 EXOC1 EXOC2 EXOC4 EXOC6 EXOC8 EXT1 EXT2 EXTL3 EYA3 FAM110D FAM111A FAM162B FAM185A FAM187B FAM234A FAP FASTKD1 FBXL18 FBXL20 FBXO41 FBXO42 FBXW7 FDXR FER FGB FHIP1A FIRRM FNTB FOXA2 FOXO1 FOXP1 FOXRED1 GABBR1 GABRR3 GADD45A GAGE2B GAREM1 GATA1 GCNA GCOM1 GDI2 GEMIN2 GEMIN8 GFER GFM1 GFUS GIGYF2 GJA10 GLMN GLUD1 GMNC GNPTAB GOLGA6L2 GOLGA8O GPATCH8 GPHRA GPI GPN3 GPNMB GPRC5D GPSM1 GRAMD2B GRSF1 GSTA4 GTF2H2 GTF2H3 GTF2IRD2 H1-4 H1-6 HARS2 HAT1 HAUS4 HEMK2 HERPUD2 HHEX HK2 HNF4A HNRNPA2B1 HNRNPC HNRNPH3 HOXD13 HS2ST1 HSD17B12 HSP90B1 HSPA1L HSPA2 HUNK IGFBPL1 IL1RAP ING4 INTS10 INTS14 IRX3 ITGA2B ITGB6 ITPKB ITPRIP JMJD6 JTB KANK3 KAT14 KAT6A KBTBD4 KCNH2 KCNIP2 KCNJ4 KCNK18 KCNMB4 KCNN1 KDM1A KDM3B KDM5C KDM6A KEAP1 KIAA1328 KIFC1 KIRREL1 KISS1 KLHL24 KLHL28 KMT2B KMT2D KPLCE KPNA4 KRT19 KRT4 KRTAP9-6 LCE1C LCP1 LDB1 LDB3 LDLR LGALS1 LIFR LIN52 LIPT1 LMF1 LPCAT2 LPCAT3 LRATD1 LRIT1 LRRC36 LRRC42 LRRC47 LRRC71 LRRCC1 LRRD1 LTC4S LUC7L2 LY6E LZTS2 MACO1 MAFF MAGEB10 MAGEB2 MAN2A2 MAP3K9 MAPK4 MAPKAPK3 MATR3 MAZ MBD6 MBTPS1 MBTPS2 MCM3 MDFI MED10 MED13 MED15 MED23 MED24 MED25 MEFV MEMO1 METTL1 METTL9 MFHAS1 MGAT1 MGAT5 MICAL3 MISO1 MKLN1 MKRN3 MLANA MLF2 MLLT1 MMP1 MMP11 MMP9 MNDA MNT MORN5 MOSPD2 MPP1 MPPE1 MRE11 MRPL13 MRPL57 MRPS12 MRPS22 MRPS27 MRPS33 MSGN1 MSMO1 MTF1 MTG1 MVD MVK MXD3 MYL5 MYO15A MYO5B MYOCD NAA40 NAT8 NBPF4 NBPF6 NDOR1 NDST1 NDUFA2 NDUFA5 NDUFA8 NDUFB3 NDUFB5 NECAB1 NECAP2 NEDD4L NEUROG3 NHERF2 NIPA2 NIT2 NKRF NKX3-2 NLRC5 NMB NMNAT2 NMRK1 NOA1 NONO NOS2 NOX1 NPC1 NPC2 NPL NPR2 NPRL2 NR2F6 NR4A1 NR5A2 NRIP3 NRTN NTRK3 NUDCD2 NUDCD3 NUDT2 NUDT21 NUPR1 NUTM2A NXPE4 NYNRIN OCRL OIP5 OLA1 OR2H2 OR2T11 OR4F3 OR5D16 OR6K2 OSBPL8 OSBPL9 OSGEP OTUD6B OXER1 P2RY14 P4HB PAAF1 PAGE2 PAIP2 PALS1 PARL PARS2 PAWR PBOV1 PCBD1 PCDH19 PCYT2 PDAP1 PDP2 PDS5B PECAM1 PFAS PFDN5 PGAP2 PGGT1B PGM1 PHF12 PHF6 PHIP PI4KB PIAS1 PIAS2 PIBF1 PIGA PIGB PIGC PIGH PIGK PIGM PIGO PIGT PIGU PIGV PIGW PIGY PIK3C2B PIK3C3 PINK1 PKMYT1 PLA2G15 PLCB4 PLCD1 PLSCR1 PMPCA PMVK PNPLA1 POGZ POLD4 POLE2 POLG POLR1E POLR2K POLR3K POP1 POP5 POU2F2 POU6F2 PPA1 PPID PPIG PPIL1 PPP1R16B PPP1R8 PPP2CA PPP2R2A PPP4R1 PRAME PRIM2 PRKACB PRKRIP1 PRMT7 PRR15 PRR7 PRRC2C PSIP1 PSMB7 PSME3 PSPN PTDSS1 PTGER4 PTGES3L PTGFRN PTPMT1 PTPN23 PTRH1 PYGO1 PYURF R3HDML RAB10 RAB26 RAB5B RAB6A RAB7A RABAC1 RAC1 RAD54L2 RAE1 RAET1G RANBP1 RAPGEFL1 RAPH1 RASD1 RASGEF1B RASL10A RAVER2 RBCK1 RBM14-RBM4 RBM39 RDH16 REEP2 RELA RER1 RERE RESF1 RFPL4A RGP1 RGS11 RHBDD2 RHBDD3 RHBG RIC1 RNASE2 RNASE3 RNASEH2A RNF121 RNF125 RNF130 RNF7 RPAP3 RPH3AL RPL18A RPL19 RPL35 RPS11 RRAGA RREB1 RRP15 RTN3 RUNDC3A RXFP2 RYBP RYK S1PR5 SALL2 SBK2 SCAP SCARB1 SCML2 SEC22A SELENOH SELL SEMA5A SENP7 SERINC1 SERPINA11 SERPINA12 SERPINA7 SERPINA9 SERPINB7 SERTAD4 SETDB1 SETDB2 SEZ6 SFN SGK2 SGPP1 SH3YL1 SHOX SHOX2 SIAH1 SIK1 SIRT7 SIVA1 SKIDA1 SLC22A2 SLC22A9 SLC25A25 SLC25A26 SLC26A4 SLC2A6 SLC31A1 SLC33A1 SLC35A1 SLC35B2 SLC35F5 SLC35G1 SLC4A4 SLCO1C1 SLFN11 SLTM SLX4IP SMAD3 SMAD4 SMARCA4 SMARCA5 SMARCB1 SMARCC1 SMARCE1 SMCO3 SMG5 SMG9 SNX27 SOCS1 SOS1 SPARCL1 SPATA17 SPATA31E1 SPEM1 SPEN SPNS3 SPTY2D1 SRD5A1 SREBF2 SRGAP3 SRRD SRSF4 SRSF5 SRSF7 SST SSU72 STAC3 STARD3 STARD3NL STAT1 STK11 STK25 STK31 STK40 STX1A STX7 SUMO2 SUV39H2 SYT1 SYT7 TADA1 TADA2A TAF13 TAF1B TAF5L TAF6L TARBP1 TARDBP TAS2R41 TAS2R43 TASOR2 TBC1D32 TCEANC2 TCF12 TCF24 TCIRG1 TDRD3 TDRD6 TDRD9 TECRL TECTB TEDC1 TEX38 TFB1M TFE3 TFG TFR2 TGFB2 THAP7 THBS4 TIMM10 TLR4 TM4SF5 TM6SF1 TM9SF3 TMED1 TMED2 TMED3 TMEM106B TMEM160 TMEM165 TMEM208 TMEM229A TMEM237 TMEM268 TMEM41B TMX3 TNFRSF9 TNKS TNPO3 TOM1 TOPORS TOR1AIP1 TP53 TPBG TPM1 TRAF3 TRAIP TRIM26 TRIM28 TRIM64C TRIP12 TRIP4 TRMT61B TSKS TSLIG1 TSLIG2 TSLP TSPAN2 TSPAN31 TSPY2 TUFM TWNK TXN UBAP1 UBC UBE2L3 UBE2Q1 UBE3D UBL4A UBXN1 UBXN7 UGDH UIMC1 UNC5A UPK1B UPP2 UQCC1 UROD USP17L13 USP34 UVRAG VAC14 VDAC1 VEZT VGLL3 VHL VMA12 VMA22 VN1R2 VPS11 VPS13A VPS16 VPS18 VPS26A VPS28 VPS29 VPS35 VPS37C VPS41 VPS45 VPS51 VPS53 VTA1 WDR11 WDR55 WDR70 WDR73 WDR81 WDR82 WDR83 WDR91 WEE1 WHRN WWTR1 XPO7 XRCC3 XYLT2 YRDC ZBTB10 ZBTB14 ZBTB2 ZBTB32 ZBTB39 ZBTB48 ZC3H12A ZC3H15 ZDHHC23 ZFR2 ZFYVE16 ZMAT4 ZMYM2 ZNF140 ZNF227 ZNF234 ZNF24 ZNF250 ZNF276 ZNF300 ZNF395 ZNF438 ZNF521 ZNF534 ZNF624 ZNF628 ZNF630 ZNF721 ZNF792

Column: mmc4.xlsx-Sheet1-Unnamed_10
Caption: GWAS and the effect size of the eQTL. We identified 77 genetic risk genes (**Table S3**)  Table S3. Genetic risk genes of COVID-19 GWAS, related to Figure 2
Genes (61): ABO AP1M2 ARL17A ARL17B BMPR2 C4A C4B CACFD1 CCHCR1 CCR1 CCR3 CCR5 CCR9 CEP97 CLIC1 CXCR6 CYP21A2 DLX3 DPP9 FOXP4 FYCO1 GNGT2 HLA-C HLA-DMA HLA-DPA1 HLA-DQA1 HLA-DQB1 HLA-DQB2 HLA-DRB1 HLA-DRB5 IFNAR2 IL10RB KANSL1 KRI1 LRRC37A LRRC37A2 MAN2C1 MAPT MED22 NOTCH4 NXPE3 OAS1 OAS3 PLEKHM1 PSMB9 PSORS1C1 PSORS1C2 PYROXD1 RNF5 SENP7 SGSM2 SKIC2 SPX SURF1 SURF6 TAPBP TAS2R60 TCF19 TYK2 WNT3 XCR1

Column: mmc5.xlsx-Sheet1-Unnamed_1
Caption: We identified 435 genes that interact with viral proteins and their direction of action (**Table S4**)  Table S4. Physical interacting genes, related to Figure 2
Genes (417): ABLIM1 ACAD10 ACAT1 ACO1 ACO2 ADAMTS1 ADCY9 AGO2 AGO3 AHR AKAP17A AKAP8L AKR1B1 AKR7A2 ALDH2 ALDH5A1 ALDH7A1 ALG14 AMBRA1 AMH ANGPT2 ANGPTL6 ANXA4 AP2M1 AREG ARLN ATM ATP2B1 ATP6AP1 ATP6AP2 ATP7B B4GAT1 BAG3 BCL2A1 BCS1L BICC1 BLM BLTP3B BLVRA BMP2 BMPR2 BNIP3L BRI3BP BTF3 C11orf24 C15orf61 C1QBP C5 CA12 CALD1 CAMLG CAPN1 CAV2 CCAR1 CCDC86 CCDC9 CCDC93 CCNT1 CCP110 CD38 CD44 CD70 CD9 CD99 CDK4 CEBPZOS CEP350 CEP55 CHORDC1 CISD3 CNTNAP3 COPG2 COX7C CREG1 CRIM1 CRYZ CTSB CTTN CUX1 CXCL10 CYB5R3 DAD1 DCTN2 DCTPP1 DDX60 DHX37 DICER1 DNA2 DNAJB1 DNAJB9 DPH5 DPY19L4 DTYMK EBP EEA1 EEF1A1 EFHD2 EIF3F EIF3K EIF3L ELMO2 ELOVL5 ELOVL7 EPHA2 ERBB3 ERGIC1 ERMP1 ERP44 EXOG EXOSC5 EXT1 FADS2 FAF2 FAM162A FBN2 FGB FGG FH FHL3 FIBCD1 FITM2 FKBP10 FKBP1A FKBP3 FKRP FLRT3 FMR1 FOXRED2 FPGS FSCN1 FXR2 FXYD2 GATA6 GCLC GDF15 GET4 GGCX GGT7 GHDC GIGYF2 GLA GLCE GNA13 GOLIM4 GOLM1 GOLM2 GPR37 GPX1 HAVCR1 HIGD2A HINT1 HLA-E HMOX2 HNRNPA1 HNRNPDL HS2ST1 HSBP1 HSD17B4 HSPA1L HSPA2 HSPA8 HSPH1 IGFBP3 IL13RA1 IL6ST IMPA2 IMPDH2 INHBA INHBB INTS12 INTS6 INTS6L IRAK1 ITGA3 ITM2C JAK1 JAK2 JUN KLHDC2 KYNU LAP3 LATS1 LEFTY1 LEMD3 LGALS1 LMAN1 LMAN2 LRCH2 LRFN4 LRP10 LRP8 LRRC47 LTN1 MAD2L1BP MAFG MAGED1 MALL MARK1 MAVS MCL1 MDH1 MET METTL16 MGST1 MIB1 MIPEP MON2 MOV10 MPZL1 MRPL11 MRPL43 MRPS2 MTCH2 MTFP1 MTHFD1 MTMR3 MUL1 MYCBP2 MYEF2 MYL6B NCAPD3 NCAPG2 NCEH1 NDC1 NDFIP1 NDRG1 NDUFAF2 NDUFB11 NDUFB9 NDUFS8 NETO2 NEURL4 NLN NOL6 NRG1 NT5C3A NTS NUBP2 NUP98 NUTF2 NVL OCIAD1 ORAI1 OSMR P4HA1 PABPC1 PALM PAQR5 PBXIP1 PC PCCB PCDH9 PCM1 PCYOX1 PDE4DIP PDHX PDZD11 PEX13 PFDN5 PHB1 PHLDB2 PIGU PISD PLAA PLD3 PLIN2 PLOD2 PLP2 PMEPA1 PNKD POMGNT1 PPA2 PPIA PPIH PPM1A PPP1CA PPP1R12B PPP1R7 PPP4R2 PRAF2 PRKAR2A PRKDC PSAT1 PTGES2 PTPRD PTPRJ PUSL1 PYROXD2 RAB32 RAD23B RANBP10 RBM33 RBM5 RCAN3 RETSAT RFT1 RIPK1 RMND5A RNF130 RNF19A RPS20 RSL1D1 RUSF1 RYBP SAMD8 SBNO1 SCARB1 SCCPDH SEC23IP SEC61G SEMA4B SEPHS1 SERPING1 SETD2 SIGMAR1 SIK3 SIRT5 SLC12A6 SLC16A4 SLC19A2 SLC1A3 SLC30A1 SLC33A2 SLC39A10 SLC4A4 SLC9A1 SMAD3 SMAD6 SMAD7 SMAD9 SMCHD1 SNAP25 SNIP1 SORT1 SPAG9 SPTLC2 SPTY2D1 SRXN1 STAT3 STEAP2 STRN3 STUB1 STX10 STX7 SUGT1 SYNGR3 TBC1D1 TES TFRC TGFB1 TGFB3 TGOLN2 TIMM10 TIMM17A TIMM17B TIMM8B TK1 TLE1 TLE3 TMEM106C TMEM192 TMEM256 TMEM258 TMEM41A TMEM97 TMOD1 TNFAIP2 TNFRSF10B TNFRSF10D TNFSF15 TNFSF9 TNRC6C TNXB TOM1L2 TOR1B TP53 TPM1 TPM4 TRAFD1 TRAPPC5 TREX1 TRIM4 TRIM9 TUBGCP3 TUT1 TXNRD1 TYW1 UACA UBE2I UBE3C UBR4 UBXN8 UCHL1 UNC93B1 USP25 USP34 USP54 USP8 USP9X UTP20 VAMP8 VDAC3 VKORC1 VMA22 VPS41 WDR26 WWP2 XPO1 YIF1A YIF1B ZBTB20 ZC3H7A ZCRB1 ZFR ZNF609 ZNF746 ZYG11B

Column: mmc9.xlsx-Sheet1-Unnamed_10; mmc9.xlsx-Sheet1-Unnamed_11
Caption: We collected 10,557 variants in 17 diseases and mapped these variants to 536 genes (**Table S8**)  Table S8. Risk genes of 17 diseases, related to Figure 3
Genes (436): ABCC8 ABO ACADVL ACP2 ADCY3 ADRB1 AFF3 AHI1 AIF1 AKAP9 ALDH2 ANGPTL4 ANKLE1 ANKRD35 ANO9 ANXA4 AP1M2 AP3S2 APOE ARG1 ARL14EP ARL17A ARL17B ARLN ARNT ASAH1 ATF1 ATG10 ATP23 ATP6V1G2 ATXN10 ATXN7 BAG6 BAK1 BBS2 BCAR1 BCKDHA BCKDK BDH2 BLK BLOC1S2 BLTP3A BMAL1 BOLA2 BRCA2 BTN2A1 BTN3A2 C1QTNF4 C2 C2orf69 C4A C4B C6orf15 C6orf163 CABIN1 CALCRL CAMK1D CARF CASP8 CASQ2 CCDC127 CCDC88B CCDC92 CCHCR1 CCNL1 CD101 CD151 CDCA7L CDHR5 CDK10 CEBPZOS CELF1 CENPO CEP55 CEP68 CEP85L CFDP1 CFL2 CHD3 CHMP1A CHMP4B CHP1 CHRNB1 CLCN6 CLEC18A CLEC18C CLN3 COG5 CREB3L4 CRHR1 CSNK1G1 CTDNEP1 CTSH CTSK CTSW CWF19L1 CWF19L2 CYP21A2 DAGLB DAXX DCAF4 DCAKD DDAH2 DDX39B DENND4B DHX58 DIP2B DLEC1 DNAH10 DNAJC27 DRC3 EEF1AKMT3 EFCAB5 EFNA1 EHBP1L1 EIF2B2 EIF6 ELL ELP5 ENPEP ERI1 ESR2 ETV7 EXO1 EXOC3 EXOC3L4 FAAH FAM117B FAM149B1 FAM167A FAM177B FAM220A FANCA FBN2 FBRSL1 FCGR2A FCHO1 FDFT1 FES FHL3 FIGNL1 FLOT1 FNBP4 FTSJ3 FUT2 GATAD2A GBA1 GBP3 GCOM1 GDPD3 GGCX GIPR GIT1 GMCL1 GNGT2 GOLPH3L GPX1 GSDMA GSDMB GTF2IRD2 H1-7 H4C8 HELQ HFE HLA-A HLA-B HLA-C HLA-DOB HLA-DQA1 HLA-DQA2 HLA-DQB1 HLA-DQB2 HLA-DRB1 HLA-DRB5 HLA-F HLA-G HNF1A HOXB2 HOXB3 HP HSD17B12 HSD3B7 HSPA4 IBA57 IER3 IKZF1 IL12RB1 IL12RB2 IL18RAP IL20RB IL27 IL33R IL6R ILRUN INHBC INPP5B IP6K2 IQCB1 IQCN IRF7 ITPR3 KANK2 KANSL1 KCNN4 KLHL9 KYAT3 L3MBTL3 LAMA5 LIMA1 LIMD2 LIPA LPL LRRC25 LRRC37A LRRC37A2 LRRC56 LRRD1 LY6G5B LY6G5C MACF1 MANBA MAP1LC3A MAP1S MAP3K11 MAP4 MAPK3 MAPT MAST2 MAU2 MC1R MCL1 MCM8 MDM4 MED23 MEIOSIN MICB MITF MLH3 MMEL1 MPI MRPL34 MRPS16 MTHFR MUC1 MUC22 MYBPC3 MYO15A MYO18B MYZAP NACA NADSYN1 NCF1 NCF2 NDST2 NEIL2 NEK9 NGF NME6 NOTCH4 NPC1 NPHP3 NPIPB7 NRBP1 NSUN4 NT5C2 NUDT5 NUP210L OCEL1 OGFOD1 OR10AD1 OR2B2 OR5B12 OR5B2 ORMDL3 P2RX4 PCCB PCM1 PEMT PEX14 PEX6 PHRF1 PIDD1 PLCE1 PLCL2 PLEKHA1 PLEKHH3 PLEKHM1 PM20D1 POC5 POFUT4 POLR2B PPARG PPFIA4 PPP1R16A PRKD3 PROCR PROZ PRRC2A PRSS53 PRXL2B PSEN1 PSRC1 PUS10 QPRT RAB29 RAD51C RBM6 RBPMS2 RCCD1 RGL3 RGPD8 RHOA RIN3 RMC1 RNASEH2C RNF135 RPL22L1 RPL3L RPL8 RPS18 RPS23 RPS26 RPS6KB1 RRP1B SAMM50 SAYSD1 SCAMP2 SCAP SDHA SERPINA1 SETD2 SETD9 SF3A3 SFMBT1 SH2B3 SIRT1 SIVA1 SIX5 SKAP2 SLC22A1 SLC22A5 SLC35A1 SLC35G5 SLC39A1 SLC39A13 SLC44A2 SLC45A2 SMARCD2 SMG8 SNX32 SPATA2L SPINK8 SPPL2C SREBF1 SRGAP2C SRR STH STRADA SULT1A2 SUOX SVEP1 SYNGR1 SYNPO2L SYT11 TAP2 TAPBP TBX6 TBXAS1 TCF19 TESK2 THBS3 TLR1 TMED1 TMEM106B TMEM205 TMEM80 TMEM87B TNFAIP3 TNFSF12 TNNT3 TNS1 TNXB TOM1L2 TP53INP1 TRAF3IP3 TRIM10 TRIM26 TRIM27 TRIM37 TRIM38 TRIM5 TRIP4 TRPC4AP TSPAN14 TSPAN3 TTC28 TUFM TYK2 UBA7 UBAP2 UBE2L3 UBE2Z ULK3 UMPS USP3 USP38 USP39 USP53 UTP11 VARS2 VKORC1 VPS13C VPS33B VWDE WDR12 WDR46 YDJC YPEL3 ZBTB38 ZC2HC1A ZC3HC1 ZFP57 ZNF100 ZNF292 ZNF322 ZNF34 ZNF429 ZNF493 ZNF517 ZNF589 ZNF646 ZNF664 ZNF668 ZNF708 ZNF738 ZSCAN9

Column: mmc8.xlsx-Sheet1-Unnamed_1
Caption: By combining the genes from the three sources, we identified 1,410 host genes (**Table S7**)  Table S7. All host genes and their direction, related to Figure 2
Genes (1386): A1BG AASDHPPT ABCA6 ABCC11 ABHD12 ABLIM1 ABO ACAD10 ACAT1 ACBD5 ACE2 ACO1 ACO2 ACP5 ACSL4 ACTR2 ACTR3 ACTR6 ACVR1B ACVRL1 ADAM30 ADAMTS1 ADAT2 ADCY9 ADD3 ADGRV1 ADH1C ADM5 AGO2 AGO3 AHCTF1 AHCYL1 AHR AICDA AIFM3 AK6 AKAP1 AKAP17A AKAP8L AKNAD1 AKR1B1 AKR1C2 AKR7A2 ALDH2 ALDH3B1 ALDH4A1 ALDH5A1 ALDH7A1 ALG14 ALG5 ALG6 AMBRA1 AMH AMY1B AMZ1 ANAPC16 ANGPT2 ANGPTL6 ANKMY2 ANXA4 AOC3 AP1M2 AP2M1 AP5M1 APEX2 ARAF ARC AREG ARF5 ARHGAP27 ARHGDIG ARID1A ARL17A ARL17B ARLN ARNT2 ARPC2 ARPC3 ARPC4 ARPC4-TTLL3 ASB7 ASCC3 ASF1A ASXL1 ATAD2 ATAD3C ATG9B ATL1 ATM ATOX1 ATP2B1 ATP2C1 ATP6AP1 ATP6AP2 ATP6V0B ATP6V0C ATP6V0D1 ATP6V1A ATP6V1B2 ATP6V1C1 ATP6V1E1 ATP6V1G1 ATP6V1H ATP7B ATP8B1 ATRX ATXN7L3 AXIN1 B3GALT6 B3GAT3 B3GNT5 B4GALT5 B4GALT7 B4GAT1 BAG3 BAP1 BAZ1B BBS2 BCAS2 BCL2A1 BCOR BCORL1 BCS1L BECN1 BEND6 BEND7 BICC1 BLM BLTP3B BLVRA BMP2 BMPR2 BNIP3L BOP1 BPTF BRAT1 BRD1 BRI3 BRI3BP BRIP1 BTBD8 BTF3 C11orf24 C11orf96 C15orf61 C1QBP C2CD5 C4A C4B C5 C5orf63 CA12 CAB39 CACFD1 CALD1 CAMLG CAPN1 CAPN3 CAPN7 CAPSL CARD10 CARM1 CAV2 CCAR1 CCDC22 CCDC6 CCDC71L CCDC77 CCDC86 CCDC88A CCDC9 CCDC93 CCL15 CCL17 CCL27 CCNB1 CCNL1 CCNT1 CCP110 CCR1 CCR3 CCR5 CCR9 CCZ1 CCZ1B CD244 CD38 CD44 CD70 CD8B CD9 CD99 CDC16 CDC42SE2 CDC50A CDH15 CDIPT CDK4 CDKN2AIP CDKN2C CDX2 CEACAM19 CEBPZOS CELA1 CEND1 CENPW CEP104 CEP350 CEP55 CEP97 CES1 CHD6 CHD8 CHMP1B CHMP5 CHORDC1 CHST4 CHST8 CHTF8 CIMAP1A CIMIP2B CISD3 CLDN14 CLEC4A CLIC1 CLRN1 CLTC CMTR1 CNBP CNGA3 CNOT1 CNOT4 CNOT6L CNOT8 CNTNAP3 COASY COG2 COG3 COG4 COG7 COG8 COL5A2 COLEC10 COMMD10 COMMD2 COMMD3 COMMD3-BMI1 COMMD4 COMMD5 COMMD7 COMMD8 COPE COPG2 COPS3 COTL1 COX16 COX17 COX6A1 COX7A2L COX7C CPO CPSF1 CPSF4 CREB3L4 CREBBP CREG1 CRIM1 CRNN CRYZ CSAG1 CSK CSNK2B CTBP1 CTBP2 CTPS1 CTSB CTSL CTTN CUBN CUL4A CUX1 CXADR CXCL10 CXCR6 CYB561D2 CYB5R3 CYB5R4 CYP21A2 CYS1 CYYR1 DAD1 DAND5 DAO DARS2 DAZAP2 DCK DCPS DCTN2 DCTPP1 DCUN1D5 DDX1 DDX17 DDX28 DDX42 DDX60 DEGS1 DEK DET1 DGKA DHCR7 DHODH DHX29 DHX35 DHX36 DHX37 DHX38 DIAPH2 DICER1 DIS3L2 DLX3 DLX6 DMRTA2 DNA2 DNAAF10 DNAJB1 DNAJB11 DNAJB9 DNAJC3 DNAJC5 DNM2 DOHH DOLK DOT1L DPCD DPF2 DPH5 DPM1 DPM3 DPP4 DPP9 DPY19L4 DRAM1 DRG1 DSCC1 DSTYK DTD1 DTX1 DTX4 DTYMK DYNC1LI1 DYNC1LI2 DYNLL1 DYRK1A EARS2 EBP ECHDC1 EDDM3A EEA1 EEF1A1 EEF1D EEFSEC EFCAB9 EFHD2 EFR3A EGF EGLN1 EGR1 EHBP1 EIF1AX EIF2AK4 EIF3D EIF3F EIF3K EIF3L EIF4A3 EIF4E2 ELL ELMO2 ELOA ELOVL5 ELOVL7 EMSY ENO1 EP300 EPC2 EPHA2 EPHX3 ERBB3 ERGIC1 ERGIC2 ERMP1 ERP44 EWSR1 EXOC1 EXOC2 EXOC4 EXOC6 EXOC8 EXOG EXOSC5 EXT1 EXT2 EXTL3 EYA3 FADS2 FAF2 FAM110D FAM111A FAM162A FAM162B FAM185A FAM187B FAM234A FAP FASTKD1 FBN2 FBXL18 FBXL20 FBXO41 FBXO42 FBXW7 FDXR FER FGB FGG FH FHIP1A FHL3 FIBCD1 FIRRM FITM2 FKBP10 FKBP1A FKBP3 FKRP FLRT3 FMR1 FNTB FOXA2 FOXO1 FOXP1 FOXP4 FOXRED1 FOXRED2 FPGS FSCN1 FXR2 FXYD2 FYCO1 GABBR1 GABRR3 GADD45A GAGE2B GAREM1 GATA1 GATA6 GCLC GCNA GCOM1 GDF15 GDI2 GEMIN2 GEMIN8 GET4 GFER GFM1 GFUS GGCX GGT7 GHDC GIGYF2 GJA10 GLA GLCE GLMN GLUD1 GMNC GNA13 GNGT2 GNPTAB GOLGA6L2 GOLGA8O GOLIM4 GOLM1 GPATCH8 GPHRA GPI GPN3 GPNMB GPR37 GPRC5D GPSM1 GPX1 GRAMD2B GRSF1 GSTA4 GTF2H2 GTF2H3 GTF2IRD2 H1-4 H1-6 HARS2 HAT1 HAUS4 HAVCR1 HEMK2 HERPUD2 HHEX HIGD2A HINT1 HK2 HLA-C HLA-DMA HLA-DPA1 HLA-DQA1 HLA-DQB1 HLA-DQB2 HLA-DRB1 HLA-DRB5 HLA-E HMOX2 HNF4A HNRNPA1 HNRNPA2B1 HNRNPC HNRNPDL HNRNPH3 HOXD13 HS2ST1 HSBP1 HSD17B12 HSD17B4 HSP90B1 HSPA1L HSPA2 HSPA8 HSPH1 HUNK IFNAR2 IGFBP3 IGFBPL1 IL10RB IL13RA1 IL1RAP IL6ST IMPA2 IMPDH2 ING4 INHBA INHBB INTS10 INTS12 INTS14 INTS6 INTS6L IRAK1 IRX3 ITGA2B ITGA3 ITGB6 ITM2C ITPKB ITPRIP JAK1 JAK2 JMJD6 JTB JUN KANK3 KANSL1 KAT14 KAT6A KBTBD4 KCNH2 KCNIP2 KCNJ4 KCNK18 KCNMB4 KCNN1 KDM1A KDM3B KDM5C KDM6A KEAP1 KIAA1328 KIFC1 KIRREL1 KISS1 KLHDC2 KLHL24 KLHL28 KMT2B KMT2D KPLCE KPNA4 KRI1 KRT19 KRT4 KRTAP9-6 KYNU LAP3 LATS1 LCE1C LCP1 LDB1 LDB3 LDLR LEFTY1 LEMD3 LGALS1 LIFR LIN52 LIPT1 LMAN1 LMAN2 LMF1 LPCAT2 LPCAT3 LRATD1 LRCH2 LRFN4 LRIT1 LRP10 LRP8 LRRC36 LRRC37A LRRC37A2 LRRC42 LRRC71 LRRCC1 LRRD1 LTC4S LTN1 LUC7L2 LY6E LZTS2 MACO1 MAD2L1BP MAFF MAFG MAGEB10 MAGEB2 MAGED1 MALL MAN2A2 MAN2C1 MAP3K9 MAPK4 MAPKAPK3 MAPT MARK1 MATR3 MAVS MAZ MBD6 MBTPS1 MBTPS2 MCL1 MCM3 MDFI MDH1 MED10 MED13 MED15 MED22 MED23 MED24 MED25 MEFV MEMO1 MET METTL1 METTL16 METTL9 MFHAS1 MGAT1 MGAT5 MGST1 MIB1 MICAL3 MIPEP MISO1 MKLN1 MKRN3 MLANA MLF2 MLLT1 MMP1 MMP11 MMP9 MNDA MNT MON2 MORN5 MOSPD2 MOV10 MPP1 MPPE1 MPZL1 MRE11 MRPL11 MRPL13 MRPL43 MRPL57 MRPS12 MRPS2 MRPS22 MRPS27 MRPS33 MSGN1 MSMO1 MTCH2 MTF1 MTFP1 MTG1 MTHFD1 MTMR3 MUL1 MVD MVK MXD3 MYCBP2 MYEF2 MYL5 MYL6B MYO15A MYO5B MYOCD NAA40 NAT8 NBPF4 NBPF6 NCAPD3 NCAPG2 NCEH1 NDC1 NDFIP1 NDOR1 NDRG1 NDST1 NDUFA2 NDUFA5 NDUFA8 NDUFAF2 NDUFB11 NDUFB3 NDUFB5 NDUFB9 NDUFS8 NECAB1 NECAP2 NEDD4L NETO2 NEURL4 NEUROG3 NHERF2 NIPA2 NIT2 NKRF NKX3-2 NLN NLRC5 NMB NMNAT2 NMRK1 NOA1 NOL6 NONO NOS2 NOTCH4 NOX1 NPC1 NPC2 NPL NPR2 NPRL2 NR2F6 NR4A1 NR5A2 NRG1 NRIP3 NRTN NT5C3A NTRK3 NTS NUBP2 NUDCD2 NUDCD3 NUDT2 NUDT21 NUP98 NUPR1 NUTF2 NUTM2A NVL NXPE3 NXPE4 NYNRIN OAS1 OAS3 OCIAD1 OCRL OIP5 OLA1 OR2H2 OR2T11 OR4F3 OR5D16 OR6K2 ORAI1 OSBPL8 OSBPL9 OSGEP OSMR OTUD6B OXER1 P2RY14 P4HA1 P4HB PAAF1 PABPC1 PAGE2 PAIP2 PALM PALS1 PAQR5 PARL PARS2 PAWR PBOV1 PBXIP1 PC PCBD1 PCCB PCDH19 PCDH9 PCM1 PCYOX1 PCYT2 PDAP1 PDE4DIP PDHX PDP2 PDS5B PDZD11 PECAM1 PEX13 PFAS PFDN5 PGAP2 PGGT1B PGM1 PHB1 PHF12 PHF6 PHIP PHLDB2 PI4KB PIAS1 PIAS2 PIBF1 PIGA PIGB PIGC PIGH PIGK PIGM PIGO PIGT PIGU PIGV PIGW PIGY PIK3C2B PIK3C3 PINK1 PISD PKMYT1 PLA2G15 PLAA PLCB4 PLCD1 PLD3 PLEKHM1 PLIN2 PLOD2 PLP2 PLSCR1 PMEPA1 PMPCA PMVK PNKD PNPLA1 POGZ POLD4 POLE2 POLG POLR1E POLR2K POLR3K POMGNT1 POP1 POP5 POU2F2 POU6F2 PPA1 PPA2 PPIA PPID PPIG PPIH PPIL1 PPM1A PPP1CA PPP1R12B PPP1R16B PPP1R7 PPP1R8 PPP2CA PPP2R2A PPP4R1 PPP4R2 PRAF2 PRAME PRIM2 PRKACB PRKAR2A PRKDC PRKRIP1 PRMT7 PRR15 PRR7 PRRC2C PSAT1 PSIP1 PSMB7 PSMB9 PSME3 PSORS1C1 PSORS1C2 PSPN PTDSS1 PTGER4 PTGES2 PTGES3L PTGFRN PTPMT1 PTPN23 PTPRD PTPRJ PTRH1 PUSL1 PYGO1 PYROXD1 PYROXD2 PYURF R3HDML RAB10 RAB26 RAB32 RAB5B RAB6A RAB7A RABAC1 RAC1 RAD23B RAD54L2 RAE1 RAET1G RANBP1 RANBP10 RAPGEFL1 RAPH1 RASD1 RASGEF1B RASL10A RAVER2 RBCK1 RBM14-RBM4 RBM33 RBM39 RBM5 RCAN3 RDH16 REEP2 RELA RER1 RERE RESF1 RETSAT RFPL4A RFT1 RGP1 RGS11 RHBDD2 RHBDD3 RHBG RIC1 RIPK1 RMND5A RNASE2 RNASE3 RNASEH2A RNF121 RNF125 RNF130 RNF19A RNF5 RNF7 RPAP3 RPH3AL RPL18A RPL19 RPL35 RPS11 RPS20 RRAGA RREB1 RRP15 RSL1D1 RTN3 RUNDC3A RXFP2 RYK S1PR5 SALL2 SAMD8 SBK2 SBNO1 SCAP SCARB1 SCCPDH SCML2 SEC22A SEC23IP SEC61G SELENOH SELL SEMA4B SEMA5A SENP7 SEPHS1 SERINC1 SERPINA11 SERPINA12 SERPINA7 SERPINA9 SERPINB7 SERPING1 SERTAD4 SETD2 SETDB1 SETDB2 SEZ6 SFN SGK2 SGPP1 SGSM2 SH3YL1 SHOX SHOX2 SIAH1 SIGMAR1 SIK1 SIK3 SIRT5 SIRT7 SIVA1 SKIC2 SKIDA1 SLC12A6 SLC16A4 SLC19A2 SLC1A3 SLC22A2 SLC22A9 SLC25A25 SLC25A26 SLC26A4 SLC2A6 SLC30A1 SLC31A1 SLC33A1 SLC33A2 SLC35A1 SLC35B2 SLC35F5 SLC35G1 SLC39A10 SLC4A4 SLC9A1 SLCO1C1 SLFN11 SLTM SLX4IP SMAD3 SMAD4 SMAD6 SMAD7 SMAD9 SMARCA4 SMARCA5 SMARCB1 SMARCC1 SMARCE1 SMCHD1 SMCO3 SMG5 SMG9 SNAP25 SNIP1 SNX27 SOCS1 SORT1 SOS1 SPAG9 SPARCL1 SPATA17 SPATA31E1 SPEM1 SPEN SPNS3 SPTLC2 SPTY2D1 SPX SRD5A1 SREBF2 SRGAP3 SRRD SRSF4 SRSF5 SRSF7 SRXN1 SST SSU72 STAC3 STARD3 STARD3NL STAT1 STAT3 STEAP2 STK11 STK25 STK31 STK40 STRN3 STUB1 STX10 STX1A STX7 SUGT1 SUMO2 SURF1 SURF6 SUV39H2 SYNGR3 SYT1 SYT7 TADA1 TADA2A TAF13 TAF1B TAF5L TAF6L TAPBP TARBP1 TARDBP TAS2R41 TAS2R43 TASOR2 TBC1D1 TBC1D32 TCEANC2 TCF12 TCF19 TCF24 TCIRG1 TDRD3 TDRD6 TDRD9 TECRL TECTB TEDC1 TES TEX38 TFB1M TFE3 TFG TFR2 TFRC TGFB1 TGFB2 TGFB3 TGOLN2 THAP7 THBS4 TIMM10 TIMM17A TIMM17B TIMM8B TK1 TLE1 TLE3 TLR4 TM4SF5 TM6SF1 TM9SF3 TMED1 TMED2 TMED3 TMEM106B TMEM106C TMEM160 TMEM165 TMEM192 TMEM208 TMEM229A TMEM237 TMEM256 TMEM258 TMEM268 TMEM41A TMEM41B TMEM97 TMOD1 TMX3 TNFAIP2 TNFRSF10B TNFRSF10D TNFRSF9 TNFSF15 TNFSF9 TNKS TNPO3 TNRC6C TNXB TOM1 TOM1L2 TOPORS TOR1AIP1 TOR1B TP53 TPBG TPM1 TPM4 TRAF3 TRAFD1 TRAIP TRAPPC5 TREX1 TRIM26 TRIM28 TRIM4 TRIM64C TRIM9 TRIP12 TRIP4 TRMT61B TSKS TSLIG1 TSLIG2 TSLP TSPAN2 TSPAN31 TSPY2 TUBGCP3 TUFM TUT1 TWNK TXN TXNRD1 TYK2 TYW1 UACA UBAP1 UBC UBE2I UBE2L3 UBE2Q1 UBE3C UBE3D UBL4A UBR4 UBXN1 UBXN7 UBXN8 UCHL1 UGDH UIMC1 UNC5A UNC93B1 UPK1B UPP2 UQCC1 UROD USP17L13 USP25 USP34 USP54 USP8 USP9X UTP20 UVRAG VAC14 VAMP8 VDAC1 VDAC3 VEZT VGLL3 VHL VKORC1 VMA12 VMA22 VN1R2 VPS11 VPS13A VPS16 VPS18 VPS26A VPS28 VPS29 VPS35 VPS37C VPS41 VPS45 VPS51 VPS53 VTA1 WDR11 WDR26 WDR55 WDR70 WDR73 WDR81 WDR82 WDR83 WDR91 WEE1 WHRN WNT3 WWP2 WWTR1 XCR1 XPO1 XPO7 XRCC3 XYLT2 YIF1A YIF1B YRDC ZBTB10 ZBTB14 ZBTB2 ZBTB20 ZBTB32 ZBTB39 ZBTB48 ZC3H12A ZC3H15 ZC3H7A ZCRB1 ZDHHC23 ZFR ZFR2 ZFYVE16 ZMAT4 ZMYM2 ZNF140 ZNF227 ZNF234 ZNF24 ZNF250 ZNF276 ZNF300 ZNF395 ZNF438 ZNF521 ZNF534 ZNF609 ZNF624 ZNF628 ZNF630 ZNF721 ZNF746 ZNF792 ZYG11B
